Source: Rummagene, which extracts columns of genes from supplementary tables. Genes are given as human symbols even where the study used another organism, and not in the table's order.

Genes (828): ABRAXAS1 ABRAXAS2 ACTB ACTL6A ACTL6B ACTR5 ACTR8 ADA ADAR ADPRH ADPRS AEBP2 AICDA AIRE AKAP1 ALKBH2 ALKBH3 ANP32E APBB1 APOBEC2 APOBEC3H APOBEC4 ARID1A ARID1B ARID2 ARID3A ARID3B ARID3C ARID4A ARID4B ARID5A ARID5B ARIH2 ART1 ASAP1 ASF1A ASF1B ASH1L ASH2L ASXL1 ASXL2 ASXL3 ATAD2 ATAD2B ATAT1 ATF2 ATF7IP ATM ATP6V1A ATR ATRX ATXN3 ATXN7 ATXN7L3 AURKA AURKB BABAM1 BABAM2 BACC1 BAG6 BAHCC1 BAHD1 BANP BAP1 BAZ1A BAZ1B BAZ2A BAZ2B BCL11A BCL11B BCL7A BCL7B BCL7C BCOR BCORL1 BEND3 BMI1 BOP1 BPTF BRCA1 BRCA2 BRCC3 BRD1 BRD2 BRD3 BRD4 BRD7 BRD8 BRD9 BRDT BRPF1 BRPF3 BRWD1 BRWD3 BTAF1 BUB3 BUD23 CAMK4 CARM1 CBX1 CBX2 CBX3 CBX4 CBX5 CBX6 CBX7 CBX8 CCT2 CDA CDC6 CDC73 CDCA7L CDK2AP1 CDK5 CDK8 CDK9 CDY2A CDYL CDYL2 CECR2 CHAF1A CHAF1B CHD1 CHD1L CHD2 CHD3 CHD4 CHD5 CHD6 CHD7 CHD8 CHD9 CHEK1 CHRAC1 COP1 COPRS CREBBP CSNK2A1 CSNK2B CTCF CTCFL CTR9 CTSL CXCR4 CXXC1 DAXX DIDO1 DMAP1 DNAJC2 DNMT1 DNMT3A DNMT3B DNMT3L DOT1L DPF1 DPF2 DPF3 DPY30 DTX3L DZIP3 EDF1 EED EHMT1 EHMT2 EID1 EIF4A3 ELP1 ELP2 ELP3 ELP4 EMG1 EMSY ENY2 EP300 EP400 EPAS1 EPC1 EPC2 ERBB2 ERBB3 ERBB4 ERCC5 ERCC6 ERG ESCO1 ESCO2 EYA1 EYA2 EYA3 EYA4 EZH1 EZH2 FARSA FBXL19 FBXO17 FBXO44 FBXW9 FKBP1A FKBP2 FKBP5 FLYWCH1 FOXA1 FOXA2 FOXA3 FTSJ3 FUBP3 FUS G2E3 GADD45A GADD45B GATAD2A GATAD2B GFI1B GLYR1 GPS2 GTF3C4 GTF3C5 H1-0 H1-1 H1-10 H1-2 H1-3 H1-4 H1-5 H1-6 H1-8 H2AB2 H2AC1 H2AC11 H2AC12 H2AC13 H2AC14 H2AC15 H2AC16 H2AC17 H2AC20 H2AC21 H2AC7 H2AC8 H2AJ H2AX H2AZ1 H2AZ2 H2BC1 H2BC11 H2BC12 H2BC13 H2BC14 H2BC15 H2BC18 H2BC3 H2BC9 H2BW2 H3-3A H3-3B H3C1 H3C10 H3C11 H3C12 H3C14 H3C2 H3C3 H3C4 H3C6 H3C7 H3C8 H4C1 H4C11 H4C13 H4C14 H4C16 H4C3 H4C4 H4C5 H4C6 H4C8 H4C9 HASPIN HAT1 HCFC1 HDAC1 HDAC10 HDAC11 HDAC2 HDAC3 HDAC4 HDAC5 HDAC6 HDAC7 HDAC8 HDAC9 HDGF HDGFL1 HDGFL2 HDGFL3 HELLS HIF1AN HIRA HJURP HLTF HMG20A HMG20B HMGA1 HMGA2 HMGB1 HMGB2 HMGB3 HMGN3 HMGN5 HMGXB4 HNF1B HNRNPA0 HNRNPA1 HNRNPA2B1 HP1BP3 HPRT1 HR HUWE1 IKZF1 IMP3 ING1 ING2 ING3 ING4 ING5 INO80 INO80B INO80C INO80D INO80E INTS12 IWS1 JADE1 JADE2 JADE3 JAK2 JARID2 JMJD1C JMJD4 JMJD6 JMJD8 KANSL1 KANSL2 KANSL3 KAT2A KAT2B KAT5 KAT6A KAT6B KAT7 KAT8 KDM1A KDM1B KDM2A KDM2B KDM3A KDM3B KDM4A KDM4B KDM4C KDM4D KDM4E KDM5A KDM5B KDM5C KDM5D KDM6A KDM6B KDM7A KDM8 KIAA1958 KLF6 KMT2A KMT2B KMT2C KMT2D KMT2E KMT5A KMT5B KMT5C L3MBTL1 L3MBTL2 L3MBTL3 L3MBTL4 LBR LEF1 LEO1 LMNA LMNB1 LMNB2 LNX1 LOXL2 LRWD1 MACROH2A1 MACROH2A2 MAP3K12 MBD1 MBD2 MBD3 MBD4 MBD5 MBD6 MBTD1 MCM2 MCM3 MCM4 MCM5 MCM6 MCM7 MCM9 MCRS1 MDC1 MEAF6 MECOM MECP2 MED1 MED10 MED11 MED12 MED12L MED13 MED13L MED14 MED15 MED16 MED17 MED18 MED19 MED20 MED21 MED22 MED23 MED24 MED25 MED26 MED27 MED28 MED29 MED30 MED31 MED4 MED6 MED7 MED8 MED9 MEN1 METTL8 MGMT MIS12 MIS18A MIS18BP1 MKI67 MLLT1 MLLT3 MORF4L1 MORF4L2 MPHOSPH8 MRGBP MSH6 MSL1 MSL2 MSL3 MTA1 MTA2 MTA3 MTERF1 MTF2 MTR MYSM1 NAA10 NAA15 NAA60 NAP1L1 NAP1L2 NAP1L3 NAP1L4 NAP1L5 NASP NAT10 NBN NCOA1 NCOA3 NCOA6 NCOR1 NCOR2 NEDD4L NEK6 NEK9 NFRKB NOC2L NONO NPM1 NPM2 NR0B2 NR3C1 NSD1 NSD2 NSD3 OGA OGT OIP5 ORC1 P4HA1 PADI1 PADI2 PADI3 PADI4 PADI6 PAF1 PAG1 PARG PARP1 PARP10 PARP11 PARP12 PARP14 PARP16 PARP2 PARP3 PARP4 PARP6 PARP8 PARP9 PAX5 PAX6 PAX9 PAXIP1 PBRM1 PCGF1 PCGF2 PCGF6 PCMT1 PCNA PEBP1 PHC1 PHC2 PHC3 PHF1 PHF10 PHF11 PHF12 PHF13 PHF14 PHF19 PHF2 PHF20 PHF20L1 PHF21A PHF21B PHF23 PHF3 PHF5A PHF6 PHF7 PHF8 PHIP PHRF1 PKN1 POGZ POLE3 POLR2B PPARGC1A PPIB PPP4C PRDM1 PRDM10 PRDM11 PRDM12 PRDM13 PRDM14 PRDM15 PRDM16 PRDM2 PRDM4 PRDM5 PRDM6 PRDM7 PRDM8 PRDM9 PRKAA1 PRKAA2 PRKCB PRKCD PRKDC PRMT1 PRMT2 PRMT3 PRMT5 PRMT6 PRMT7 PRMT8 PRPF19 PSD3 PSIP1 PSMC5 PSMC6 PWWP3B PYGO1 PYGO2 RAD18 RAG1 RAG2 RAI1 RB1 RBBP4 RBBP5 RBBP7 RBL1 RBL2 RC3H1 RCBTB1 RCOR1 RERE REST RFXAP RING1 RIOX2 RNF168 RNF17 RNF2 RNF20 RNF217 RNF40 RNF8 RPS19BP1 RPS6KA3 RPS6KA4 RPS6KA5 RRP8 RSF1 RTF1 RUVBL1 RUVBL2 SAP18 SAP30 SAP30L SATB1 SATB2 SCMH1 SCML2 SENP2 SENP5 SENP6 SENP7 SET SETD1A SETD1B SETD2 SETD3 SETD4 SETD5 SETD6 SETD7 SETDB1 SETDB2 SETMAR SF1 SF3B3 SFMBT1 SFMBT2 SGF29 SHPRH SIAH2 SIK1 SIN3A SIN3B SIRT1 SIRT2 SIRT3 SIRT4 SIRT5 SIRT6 SIRT7 SKIC8 SLK SMARCA1 SMARCA2 SMARCA4 SMARCA5 SMARCAD1 SMARCAL1 SMARCB1 SMARCC1 SMARCC2 SMARCD1 SMARCD2 SMARCD3 SMARCE1 SMN1 SMNDC1 SMYD1 SMYD2 SMYD3 SMYD4 SMYD5 SND1 SOX10 SOX14 SOX15 SP100 SP110 SP140 SP140L SPIN1 SPTY2D1 SRCAP SS18 SS18L1 SSRP1 STK31 SUB1 SUDS3 SUPT16H SUPT4H1 SUPT5H SUPT6H SUPT7L SUV39H1 SUV39H2 SUZ12 TADA1 TADA2A TADA2B TADA3 TAF1 TAF10 TAF12 TAF1L TAF3 TAF5 TAF5L TAF6L TAF9 TAF9B TBL1XR1 TCF20 TCF7 TCF7L1 TCF7L2 TDRD3 TDRD5 TDRD7 TDRD9 TDRKH TET1 TET2 TET3 TFPT TIPARP TLK1 TLK2 TNRC18 TOP1 TOP2A TOP2B TOX TOX4 TP53BP1 TRDMT1 TRIM24 TRIM28 TRIM33 TRIM37 TRIM5 TRIM66 TRRAP TTF2 UBA1 UBA7 UBE2A UBE2B UBE2C UBE2E1 UBE2E3 UBE2I UBE2M UBE2N UBE2Q2 UBE3A UBE4A UBN1 UBN2 UBR1 UBR2 UBR3 UBR4 UBR5 UBR7 UCHL5 UHRF1 UIMC1 USP12 USP13 USP16 USP21 USP22 USP27X USP3 USP34 USP35 USP46 USP49 USP51 USP7 UTP3 UTY VHL VPS72 VRK2 WAC WDHD1 WDR5 WDR5B WDR77 WDR82 WIZ WNT5A YEATS2 YEATS4 YWHAQ YY1 ZBTB21 ZBTB33 ZCWPW1 ZMYND11 ZMYND8 ZNF304 ZNF787
Column: 41598_2018_30499_MOESM3_ESM.xlsx-Sheet1-Unnamed_2; 41598_2018_30499_MOESM2_ESM.xlsx-Sheet1-Unnamed_1
Caption: Chromatin factors as supporters of cancer-specific transcriptional programmes are emerging as potential therapeutic target molecules**2**  Supplementary Table 2

Paper: PMC6089976
